Source: Rummagene, which extracts columns of genes from supplementary tables. Genes are given as human symbols even where the study used another organism, and not in the table's order.

Genes (41): ACVRL1, ADGRL4, ANXA1, ANXA2, ARHGEF15, CDH5, CLDN5, CLEC14A, COL4A1, COL4A2, COL5A3, DKK1, DLL4, EGR1, EGR3, EPAS1, ESM1, ETS1, FLT4, FOSB, ICAM2, ITGA1, ITGA5, KDR, MCAM, MECOM, MYH9, NFATC2, NOS3, PECAM1, PIK3CG, PRODH, RGS5, ROBO4, SMN1, SOX17, SOX18, STC1, TGFBR2, TIE1, TSHR
Column: ADVS-9999-e22762-s008.xlsx-SI_FIGURE_11a-Unnamed_2; ADVS-13-e22762-s008.xlsx-SI_FIGURE_11a-Unnamed_2

Genes (8): ANXA1, ARHGEF15, COL4A1, COL4A2, COL5A3, EGR1, ITGA1, MYH9
Column: ADVS-9999-e22762-s008.xlsx-SI_FIGURE_11b-Supplementary_Figure_11b; ADVS-13-e22762-s008.xlsx-SI_FIGURE_11b-Supplementary_Figure_11b

Paper: PMC13337066
